Gene lists read by software from the paper's tables and supplementary files (Rummagene). Names were converted to human gene symbols, whatever the organism studied; row order is not kept.

Genes (19): BBS9, C12orf57, C2, C3, C4A, C5, C6, C7, C9, CD82, CKLF, MIEN1, NUCLEOLIN, PLAC8, POLR3F, POLR3G, POLR3H, SUPT20H, TBL1XR1
Column: rstb.2023.0165.nxml-Table_3-model

Paper: PMC11293848
